Paper: PMC13748311
Gene lists read by software from the paper's tables and supplementary files (Rummagene). Names were converted to human gene symbols, whatever the organism studied; row order is not kept.

Column: 204_2026_4502_MOESM2_ESM.xlsx-Gene_panels-Unnamed_2
Genes (102): ABCB1, ABCB10, ABCB11, ABCB4, ABCB6, ABCB7, ABCB8, ABCC1, ABCC10, ABCC11, ABCC2, ABCC3, ABCC4, ABCC5, ABCC6, ABCC9, ABCG1, ABCG2, ADH1A, ADH1B, ADH1C, ADH4, ADH5, ADH6, ADHFE1, ALDH16A1, ALDH18A1, ALDH1A1, ALDH1A2, ALDH1A3, ALDH1B1, ALDH1L1, ALDH1L2, ALDH2, ALDH3A1, ALDH3A2, ALDH3B1, ALDH4A1, ALDH5A1, ALDH6A1, ALDH7A1, ALDH8A1, ALDH9A1, ASPNAT, CYP1A2, CYP2A6, CYP2B6, CYP2C19, CYP2C8, CYP2C9, CYP2D6, CYP2E1, CYP3A4, CYP3A43, CYP3A5, CYP3A7, FMO1, FMO2, FMO3, FMO4, FMO5, GSTA1, GSTA4, GSTCD, GSTK1, GSTM1, GSTM2, GSTM3, GSTM4, GSTO1, GSTO2, GSTP1, GSTT2, GSTZ1, NAT1, NAT10, NAT14, NAT2, NAT8, NAT9, POR, SLCO1A2, SLCO2B1, SLCO3A1, SLCO4C1, SLCO6A1, SULT1A1, SULT1A2, SULT1B1, SULT1C2, SULT1C4, SULT1E1, SULT2A1, UGT1A6, UGT2A3, UGT2B15, UGT2B17, UGT2B28, UGT2B4, UGT3A1, UGT8, XDH

Column: 204_2026_4502_MOESM3_ESM.xlsx-Identity_panels-Unnamed_2
Genes (21): AFP, ALB, CRP, CXCL8, CYP3A4, EPCAM, FOXA2, HNF1A, HNF4A, HP, ICAM1, IL6, KRT18, KRT19, KRT8, PROM1, SAA1, SERPINA1, SOX9, TF, TTR
